Source: Rummagene, which extracts columns of genes from supplementary tables. Genes are given as human symbols even where the study used another organism, and not in the table's order.

Genes (5): VDR, GAPDH, VEGFA, PTHLH, RUNX2
Column: v1.xml-Table_1-Genes

Paper: PMC5844701
